Gene lists read by software from the paper's tables and supplementary files (Rummagene). Names were converted to human gene symbols, whatever the organism studied; row order is not kept.

Genes (21): BID CCND1 CCNE1 CDH1 CDH2 CDKN1B CDKN2A CTNNB1 GAPDH MMP2 MMP3 MMP9 PPIA SERPINB5 SERPINE1 TERT TFF3 TGFB1 TIMP2 TWIST1 VIM
Column: 12935_2016_379_MOESM1_ESM.docx-0-Gene

Paper: PMC5216547
